Paper: PMC6970988 (part 3 of 3)
Gene lists read by software from the paper's tables and supplementary files (Rummagene). Names were converted to human gene symbols, whatever the organism studied; row order is not kept.

Column: 41598_2020_57723_MOESM3_ESM.xls-venn_subsets-GSE23911_RPTEC_GSE75949_NPC_UdRPC
Caption: Supplemental Table S5
Genes (1302): AACS AARSD1 AATF ABCA7 ABCB1 ABCB6 ABCC5 ABHD14B ABHD6 ABI3BP ABTB1 ACAA1 ACACA ACAD10 ACAD11 ACAD8 ACADSB ACMSD ACOT1 ACOT8 ACOX2 ACP6 ACSL5 ACSM3 ACSS1 ACSS2 ADAM15 ADAMTSL2 ADARB1 ADCK1 ADCY3 ADCY6 ADCY9 ADGRA3 ADGRG1 ADGRL2 ADHFE1 ADORA2A ADSS1 AGBL5 AGL AHCYL2 AKAP1 AKAP7 AKNA AKR1C3 AKT3 ALAD ALDH4A1 ALDH6A1 ALDH7A1 ALDOC ALG11 ALG13 ALG6 ALG9 ALKBH6 ALMS1 AMACR AMDHD2 AMOT AMT ANAPC1 ANG ANKHD1 ANKRD13D ANKRD37 ANKRD6 ANKS3 ANKZF1 AP2A2 AP3M2 AP3S2 APBB1IP APBB3 APH1B APOBEC3F APTX AQP2 ARFGAP1 ARHGAP4 ARHGDIG ARHGEF10 ARHGEF18 ARHGEF6 ARHGEF7 ARK2C ARL2BP ARL6IP4 ARMC10 ARMC5 ARMC7 ARMCX6 ARRDC2 ARSA ASAP3 ASB13 ASB3 ASMTL ASPSCR1 ATF7IP2 ATG10 ATG16L1 ATG16L2 ATG2A ATG4A ATP6V0C ATP6V0E2 ATP7B ATRIP ATXN1 ATXN2L AURKA AUTS2 AXIN1 B3GALT4 B3GLCT B3GNT8 B4GALT4 BACC1 BAIAP2 BAIAP2L2 BANP BARD1 BBS1 BBS12 BBS2 BBS4 BCKDHA BCKDHB BCL11A BCL2 BCL2L13 BFAR BMERB1 BMP1 BNC2 BOLA2 BPHL BRD2 BRD8 BRPF3 BRSK1 BSCL2 BTD C11orf71 C12orf60 C1QTNF5 C1S C1orf159 C2CD2 C2orf42 C5orf34 C6orf136 C7orf25 CA11 CAB39L CABIN1 CACNA2D2 CALCOCO1 CAMK1 CAPN10 CAPN3 CAPN5 CARD9 CARHSP1 CARM1 CARS1 CASP4 CASP9 CASZ1 CBFA2T2 CBLB CBS CC2D1B CC2D2A CCDC106 CCDC107 CCDC120 CCDC146 CCDC191 CCDC24 CCDC32 CCDC57 CCDC66 CCDC92 CCL3L1 CCNK CCPG1 CD302 CD68 CD7 CD99 CD99L2 CDA CDAN1 CDC14B CDC25B CDC42EP5 CDCA5 CDIN1 CDK5RAP2 CDK5RAP3 CDK7 CDKN1C CDKN2C CENATAC CEP170 CEP63 CEPT1 CERCAM CES2 CFAP410 CFH CFI CHCHD10 CHD9 CHEK1 CHEK2 CHFR CHIC1 CHKB CHMP4A CHN2 CHRD CHST12 CHST13 CIDEB CIZ1 CKLF CLBA1 CLCC1 CLCN6 CLCN7 CLCNKA CLDN15 CLDN2 CLEC16A CLIC1 CLIP3 CLN3 CLYBL CMBL CNOT3 COBL COBLL1 COL4A5 COMMD4 COPS7B COPZ2 COQ10A COQ6 COQ8B CORO7 CPT1A CRADD CRAMP1 CRIP1 CROT CRY2 CTSO CTSZ CUTA CX3CL1 CYB561 CYB5D1 CYBC1 CYP2R1 CYP4A11 CYP4V2 CYREN D2HGDH DACT3 DAG1 DAXX DBNDD2 DDC DDR1 DDT DDX19B DDX24 DDX31 DDX47 DDX52 DECR2 DENND11 DENND1A DENND2D DENND4C DET1 DEXI DGCR6 DGCR8 DGLUCY DHRS11 DHRS12 DHRS4 DHRSX DHX16 DHX58 DIABLO DIP2A DIPK1A DIS3L DIS3L2 DLST DMAC2L DMPK DMXL2 DNAAF11 DNAAF5 DNAJA3 DNAJA4 DNAJB2 DNAJC16 DNAJC4 DNALI1 DNASE1L1 DOCK2 DOK4 DPH5 DRC4 DRC9 DRG2 DSEL DTNB DUSP14 DUSP28 E2F6 E4F1 ECHDC2 ECM1 EDARADD EDC4 EEF1D EEF1G EFCAB7 EGLN2 EHHADH EIF4A1 ELMO2 EMID1 EML3 EMX1 ENO3 ENOSF1 ENPEP ENTREP3 EOLA1 EP400 EPB41L1 EPB41L2 EPHB3 EPHX1 EPHX2 EPS15L1 EPSTI1 ERAP2 ERBB2 ERBB3 ERLIN2 ERMP1 ESPN ETNK2 EVC EVI5L EVL EVPL EXD2 EXOG FAAH FAAP100 FAAP20 FAH FAHD2A FAHD2B FAM120B FAM13A FAM149A FAM156A FAM234B FAM3A FAM53B FANCL FBL FBXL20 FBXO31 FBXO4 FCMR FCSK FDX2 FEM1A FGD3 FGFR4 FGR FHOD1 FKRP FKTN FLYWCH1 FMO4 FOLR1 FOXO4 FOXRED1 FOXRED2 FRAS1 FRG1 FRMD3 FSD1 FTCD FXYD6 FYCO1 G6PD GABARAP GABPB2 GALC GALNT12 GALNT4 GALT GARIN5A GARRE1 GAS2L1 GAS2L3 GATD1 GATD3 GBA1 GBP2 GCDH GCHFR GDPD3 GFM2 GGA3 GGNBP2 GGT1 GHDC GLB1L2 GLMP GLYCTK GMPPA GMPR2 GNG7 GNL1 GORASP1 GPD1L GPHRA GPR137 GPS2 GRAMD2B GRAMD4 GSDMD GSTCD GSTM1 GSTM4 GSTO2 GSTZ1 GTF2H4 GTF2IRD2 GTPBP10 GTPBP3 GTPBP6 GUCY1A1 GUCY1B1 H2AC18 H2AC20 HACD1 HACD2 HACD3 HACD4 HACL1 HAGHL HARBI1 HAUS4 HCN3 HDAC11 HDAC5 HDAC6 HDDC3 HDHD2 HERC2 HEXA HFE HIC2 HIRIP3 HLA-DMB HLA-DQB1 HLCS HMG20A HOOK2 HOXA4 HOXB8 HOXC4 HPN HPS4 HRAS HS1BP3 HSD17B14 HSD17B4 HSD17B8 HYI HYOU1 ICAM2 ICAM3 IER3 IFFO1 IFI27L2 IFI30 IFI44 IFIT1 IFIT2 IFNGR2 IFT122 IFT172 IFT38 IFTAP IKBKB IKBKG IL11RA IL17RC IL18BP ILK INO80E INTS3 INTS7 INTS9 IPO4 IQCE IQCK IQCN IRAK1BP1 IRF3 IRF7 IRF9 ITIH5 ITPK1 ITPKB JAG2 JMJD8 KANK1 KBTBD11 KBTBD4 KCNH3 KCNJ16 KCTD13 KCTD21 KHNYN KIAA1143 KIAA1671 KIF12 KIF13B KIFBP KLC1 KLC2 KLF12 KLF13 KLHDC4 KLHDC9 KLHL22 KRIT1 KRTCAP2 KYAT1 L2HGDH LARGE1 LCN12 LDAH LETMD1 LGALS8 LHPP LHX1 LIAT1 LIG1 LILRB3 LIME1 LIMS2 LIN37 LIN54 LIPE LIPT1 LLGL1 LPCAT1 LPCAT3 LPIN1 LRBA LRFN3 LRG1 LRIG1 LRRC23 LRRC28 LRRC37B LRRC45 LRRC49 LRTOMT LSM14A LSM2 LSP1 LSS LTB LTB4R LTBP3 LTC4S LTO1 LY6E LYG1 LYSMD4 LZTFL1 LZTR1 MALL MAN1B1 MAN1C1 MAN2A2 MAN2B1 MAN2B2 MAN2C1 MANBA MAOA MAP1A MAP2K5 MAP3K20 MAP3K6 MAP7 MAPDA MAPK10 MAPK3 MAPK8IP3 MAPT MARF1 MAST3 MASTL MATR3 MAZ MBD1 MBD6 MBOAT7 MBP MBTD1 MC1R MCCC1 MCCD1 MCM8 MDP1 MED22 MED23 MED24 MEN1 MERTK METTL27 METTL3 METTL4 MFAP3L MFSD11 MGAT2 MGAT4A MIB2 MICAL1 MID1 MID2 MIF MINDY1 MLH1 MLKL MLLT6 MLST8 MMP11 MNT MOAP1 MOCS1 MOV10 MPDZ MPHOSPH9 MPI MPND MPP1 MPPE1 MRI1 MRPL38 MRPL45 MRPS18B MRPS24 MRPS28 MSLN MSRA MTA1 MTA3 MTHFS MTHFSD MTMR10 MTMR11 MTMR3 MTO1 MTRF1L MUC1 MUTYH MVK MYDGF MYL3 MYL5 MYO18A MYO19 MYO9A MYOM2 MYOZ3 MYPOP MZF1 NAAA NADSYN1 NAGPA NAP1L4 NAPSA NAV2 NBEAL2 NCAPD3 NCOR2 NDE1 NDRG1 NDRG2 NDST2 NDUFA3 NDUFA7 NDUFS7 NDUFV2 NEK8 NEO1 NEU1 NEURL2 NEURL4 NFATC3 NFIB NFKBID NHLRC3 NHS NICN1 NIN NKRF NLRC5 NME1-NME2 NMNAT3 NMRAL1 NOD1 NOX4 NOXA1 NPHP3 NPR2 NR1H3 NRBP2 NRXN2 NSF NTAN1 NTNG1 NUBPL NUDT6 NUMA1 NUMB NUP214 NUPR1 NVL OAS1 OCEL1 ODF2 OGDHL OGG1 OMA1 OPLAH OSBPL1A OSBPL5 OSBPL7 OTUB2 P2RX4 P3H1 P3H2 PAAF1 PALM PANK1 PANK4 PAOX PAPLN PARN PARP10 PARP3 PARP6 PASK PAX2 PBLD PBX1 PBX2 PC PCCB PCDHGB4 PCGF2 PCK2 PCMTD2 PCOLCE2 PCSK5 PCYT2 PDE2A PDK1 PDPR PECR PEX1 PEX11G PEX26 PEX5 PFDN6 PFKFB4 PFKM PGAP3 PGGHG PGS1 PHC1 PHETA2 PHF1 PHF21A PHKA2 PHKG2 PHLDA2 PHLDB1 PHLPP2 PICK1 PIERCE1 PIGB PIGO PIGP PIGV PIGY PIK3C2B PIK3IP1 PIK3R2 PKN3 PLAAT4 PLD2 PLEKHB1 PLEKHM1 PLK1 PLLP PLXNB1 PMM1 PMS2 PNPLA6 PNPLA7 POFUT2 POFUT3 POLD4 POLM POLR2F POMT1 POMT2 POMZP3 PPARD PPOX PPP1R12B PPP1R13B PPP1R16A PPP1R9A PPP2R3B PRAP1 PRC1 PREPL PRICKLE1 PRICKLE4 PRKCE PRKCH PRKCQ PRKCZ PRKD1 PRMT5 PRODH PROM1 PRORP PRPF31 PRPF8 PRR12 PRR14 PRR5 PRRG1 PSD4 PSEN2 PSMB3 PSMB8 PSMC3IP PSMC4 PSMD9 PSPH PTDSS2 PTGR2 PTPN4 PTPRD PTPRK PTPRM PTRH1 PXK QPCTL QSOX2 R3HDM1 RAB11FIP3 RAB40B RABGEF1 RABL2A RAC3 RAD17 RAD51 RAD51C RAD9A RALGAPA1 RALGDS RANBP3 RAP1GAP RAPGEF3 RASSF7 RAVER1 RBKS RBM4 RCC2 RDH13 RECQL5 REEP6 REPS1 REPS2 RETSAT REV3L REXO4 RFX5 RGMA RGS12 RGS14 RHBDL1 RING1 RMND5B RNASE4 RNASEL RNASET2 RNF123 RNF214 RNF220 RNF40 RNF43 RNH1 ROGDI RPH3AL RPL17 RPL7A RPP21 RPS17 RPS18 RPS25 RPS6KA1 RPS9 RTN2 RTTN RUNX3 RUSF1 RWDD2B RWDD3 RYBP S100A1 SACK1H SALL2 SARS2 SBNO2 SCAMP3 SCAMP5 SCAPER SCARB1 SCMH1 SCNN1A SCPEP1 SCRIB SCRN2 SDHAF3 SDHAF4 SELENON SELENOP SEMA4A SEMA4D SEMA6B SERGEF SERPINA1 SERPINI1 SESN1 SETD1A SETD1B SEZ6L2 SFXN2 SFXN5 SGSM2 SH3BP1 SH3PXD2A SH3TC1 SH3YL1 SHANK3 SHCBP1 SHMT1 SHROOM4 SHTN1 SIDT2 SIRT5 SIX5 SKAP1 SLC11A1 SLC12A9 SLC15A3 SLC16A12 SLC16A3 SLC16A4 SLC16A5 SLC22A17 SLC22A5 SLC25A10 SLC25A19 SLC25A25 SLC25A29 SLC25A35 SLC25A42 SLC26A11 SLC26A6 SLC27A1 SLC27A5 SLC29A4 SLC2A11 SLC2A6 SLC30A3 SLC31A2 SLC34A1 SLC35A1 SLC37A4 SLC38A9 SLC39A11 SLC3A1 SLC43A2 SLC45A3 SLC45A4 SLC47A1 SLC4A4 SLC66A3 SLC67A1 SLC6A13 SLC7A8 SLCO2B1 SLCO4C1 SMARCA2 SMARCAL1 SMARCB1 SMARCD3 SMPD1 SMPDL3B SMUG1 SMYD3 SNUPN SNX15 SNX33 SORBS2 SORD SP110 SP140L SPA17 SPATA13 SPATA20 SPATA7 SPG11 SPHK2 SPIN3 SPN SPNS1 SPPL2B SPRYD4 SPSB3 SPTLC3 SRXN1 SSH3 ST3GAL3 ST3GAL4 ST3GAL5 ST7 STARD8 STAT5A STAU2 STIM1 STING1 STK11IP STK32B STK36 STMN2 STRA6 STX16 STX1A STXBP2 STXBP4 SUOX SURF1 SURF4 SURF6 SUSD2 SUSD3 SUSD6 SYMPK SYNJ1 SYTL2 SYVN1 TACC2 TAF15 TAF1C TAPBPL TBC1D14 TBCD TCAF1 TCEA3 TCF20 TCHP TCIRG1 TCN2 TCTN1 TEF TESK1 TEX2 TFIP11 TFPT TGFBR3 THAP6 THNSL1 TIGD2 TIGD5 TIMM22 TIPE1 TJAP1 TKFC TLCD5 TLE2 TLE3 TLN2 TM7SF2 TM9SF1 TMC6 TMEM107 TMEM116 TMEM131L TMEM150A TMEM175 TMEM176A TMEM185A TMEM218 TMEM37 TMEM39B TMEM42 TMEM45A TMEM50B TMEM53 TMEM62 TMEM67 TMEM79 TMEM91 TMEM94 TMT1A TNFRSF14 TNRC18 TNS1 TOM1L2 TOMM40L TOMM5 TOP1MT TOP3A TOP6BL TPCN1 TPCN2 TPK1 TRAF1 TRAF3IP2 TRAK1 TRAPPC5 TRAPPC9 TRIM39 TRIOBP TRMT2A TRMT2B TRPM4 TRPV6 TSEN2 TSEN34 TSLIG3C TSPOAP1 TSSK3 TTC12 TTC23 TTC39C TUBGCP4 TUT1 TXNRD2 TYK2 TYSND1 U2AF1 U2AF1L4 UAP1L1 UBR7 UBXN10 ULK1 ULK3 USF1 USP30 VAMP1 VAMP7 VARS1 VARS2 VASN VDR VPS11 VPS13A VPS13C VPS33A VRK3 VSIG2 VWA5A VWF WDR19 WDR20 WDR27 WDR46 WDR47 WDR54 WIPI1 WNK4 WNT7B WWOX XAB2 XBP1 XPNPEP3 XRCC2 YPEL1 YTHDC1 YWHAE YY1AP1 ZBED1 ZBTB25 ZBTB48 ZBTB7B ZFP2 ZFP90 ZFPL1 ZFPM1 ZFYVE19 ZFYVE26 ZFYVE27 ZKSCAN2 ZKSCAN5 ZMYM6 ZNF133 ZNF135 ZNF16 ZNF160 ZNF177 ZNF182 ZNF185 ZNF189 ZNF205 ZNF211 ZNF213 ZNF223 ZNF226 ZNF25 ZNF250 ZNF266 ZNF274 ZNF280D ZNF318 ZNF329 ZNF337 ZNF346 ZNF35 ZNF41 ZNF410 ZNF415 ZNF433 ZNF446 ZNF467 ZNF502 ZNF512 ZNF527 ZNF544 ZNF549 ZNF564 ZNF565 ZNF577 ZNF586 ZNF593 ZNF598 ZNF600 ZNF613 ZNF615 ZNF618 ZNF621 ZNF641 ZNF653 ZNF667 ZNF668 ZNF692 ZNF700 ZNF740 ZNF76 ZNF773 ZNF786 ZNF789 ZNF875 ZNG1E ZNHIT3 ZSCAN18 ZSCAN21 ZSWIM1 ZZEF1

Column: 41598_2020_57723_MOESM3_ESM.xls-venn_subsets-GSE74450_fetalkidney_GSE75949_NPC
Caption: Supplemental Table S5
Genes (519): ABI3 ACKR3 ADAMTS4 AFP AGTR2 AHSP ALG1 ALKAL2 ALX1 ANKRD36B APLN APLNR AQP3 ARC AREG ARHGAP31 ARL10 ATAD5 ATG101 B4GALNT4 BCL2A1 BCL6B BCL9 BMP6 BMP7 BMPER BMPR1B BRD3OS BRWD3 BSPRY C11orf96 C19orf81 C1QC C1QTNF4 C1orf210 C1orf226 C2CD4B C3AR1 C3orf62 C3orf70 C5AR1 C6orf132 C7 C8orf88 CA8 CAPN15 CAVIN4 CBLC CBX2 CCAR2 CCDC160 CCDC186 CCN4 CCND2 CCNJ CD1D CD200 CD248 CD48 CD53 CD69 CDC14A CDC50B CDK5R1 CDO1 CEBPZOS CENPC CENPU CEP295 CEP83 CFAP20 CFAP36 CFAP97 CGAS CHN1 CHSY3 CILK1 CIPC CLC CLDN6 CLEC14A CLIC2 CLIC5 CLSPN CMTR1 CMTR2 CNIH1 COA7 COL3A1 COLEC12 CPED1 CPTP CPXM1 CRABP1 CRABP2 CRHBP CRMP1 CRTAC1 CSKMT CSPG4 CTSL CTSS CTU1 CXCL3 CXCL8 CYBB CYP27C1 CYP7B1 CYS1 DACT1 DACT2 DCAF12L1 DDX3Y DEPTOR DLK1 DLL4 DMAC1 DNAAF2 DOHH DOK5 DPH7 DUSP2 DUSP7 DUSP9 E2F1 ECSCR EDNRA EGR3 EID3 ELK4 EOLA2 ERICH5 ERN1 ERV3-1 FABP3 FABP4 FAM110C FAM167B FAM171A2 FAM221A FAR2 FBXL14 FGF13 FGFBP3 FITM2 FLRT2 FLT1 FMOD FNDC10 FOXO3B FOXS1 FZD10 GABBR2 GALNT18 GAREM1 GAS1 GASK1B GATA2 GATA6 GBP4 GCH1 GIMAP2 GIMAP4 GIMAP7 GIMAP8 GNA14 GNAZ GNB4 GNG8 GPALPP1 GPM6B GPNMB GPR143 GPR153 GPR183 GPR3 GRK5 GTF2A1 H2AC8 H2BC9 H3-5 H4C8 HAS2 HBG2 HBM HBQ1 HBZ HCFC2 HCK HCST HERC3 HEY1 HGH1 HHEX HIPK3 HMCES HOXD1 HOXD11 HPDL HS3ST3B1 HTR2B HTRA3 ICE1 IFT22 IGF2BP1 IGSF6 IL1A INAFM1 INKA1 INSR IPMK ITGA4 ITGA8 JADE1 JADE3 KANK4 KCNE4 KCNF1 KCNIP4 KDF1 KDM6B KDM7A KIF1A KLF1 KLHL11 KNG1 KRT17 LATS1 LCOR LGI2 LIN7A LMNB1 LMTK2 LRATD1 LRFN5 LRRC17 LRRC4 LRRN1 LRRTM1 LSM8 LTBP1 MAGOHB MAP3K13 MAP3K8 MARVELD1 MCTS2 MDFI MED18 MEIS1 MEMO1 MEX3B MFAP4 MFNG MGAT5 MICU3 MIEF1 MIEF2 MISP MMP12 MMP16 MMP24OS MOB3B MOB4 MPEG1 MRC1 MRPL30 MRPL57 MS4A7 MSX1 MTERF1 MTERF3 MTLN MTURN MYCBP MYCN MYCT1 MZT2B NAA10 NAF1 NATD1 NBDY NCBP2AS2 NCF2 NCF4 NDUFAF6 NEBL NEFH NELFA NEURL3 NHERF2 NIFK NIPAL1 NKX6-2 NOL4L NOM1 NPPC NPR1 NPTX2 NTM NUDT10 NUDT4 NUPR2 NUTF2 OGN OLFM2 OTULIN OTULINL PALD1 PCDH18 PCDH7 PCDHB11 PCDHB15 PCDHB7 PCDHGC3 PDE3A PDGFD PECAM1 PELI2 PET100 PET117 PGCKA1 PGF PIAS3 PIERCE2 PKDCC PKP2 PKP3 PLAC9 PLEKHA8 PLEKHG1 PLXNA2 PNOC POLR2M POM121C POMGNT2 POSTN POU3F1 POU3F3 PREX1 PRKAB2 PRKAR2B PRKCB PRMT9 PRR15 PRRX1 PRSS35 PSCA PSPN PTAFR PTGIS PTMA PTX3 PYGO1 QTRT2 RAB29 RAB3D RAB3GAP2 RAP1B RARRES1 RASL11A RASL11B RASSF10 RASSF9 RBL1 RCC1L REN RGCC RHAG RHOJ RHOU RHOV RITA1 RNASE6 RNF115 RNF144A RNF168 ROBO4 RPE RPP25 RSRP1 RUNX1 S100A12 S100A14 S100B S1PR1 S1PR3 SACK1G SAMSN1 SARAF SBK1 SBSPON SCARF2 SCUBE3 SDS SESN3 SF3B6 SFPQ SFRP2 SHROOM3 SIGLEC14 SIM1 SLC12A1 SLC25A51 SLC30A4 SLC44A5 SLC8B1 SMAD9 SMG1 SMIM1 SMIM24 SMIM26 SMIM30 SMOC2 SNAI1 SOBP SOST SOX11 SOX15 SOX17 SOX18 SPI1 SPINK1 SRPX2 SRSF10 SRSF2 SRSF9 ST6GALNAC3 STEEP1 STK26 STON2 SULT1E1 SV2A SYDE2 TAF1D TAF4B TAFA5 TCEAL5 TCEAL7 TENM3 TENT5B TESC TET1 TFAP2B TGFB2 THBD THBS2 THSD7A TIAM1 TLR2 TMA16 TMEM125 TMEM204 TMEM238 TMEM263 TMEM52B TMEM81 TMEM88 TMSB15A TNFRSF18 TNFRSF4 TOX TOX3 TRH TRIM58 TSPAN2 TSPAN8 TSTD2 TTC21B TWIST2 UQCC1 UQCC2 UQCC3 UQCC6 UST VCPKMT VEGFC VMA12 VMP1 VPREB1 VPREB3 WIPF1 WSCD1 WT1 WWC2 XYLT1 ZBED6 ZBTB10 ZBTB35 ZBTB39 ZBTB42 ZC3H11A ZC3H13 ZDHHC20 ZEB1 ZEB2 ZKSCAN8 ZNF263 ZNF316 ZNF347 ZNF354B ZNF367 ZNF420 ZNF44 ZNF493 ZNF543 ZNF551 ZNF570 ZNF587B ZNF597 ZNF675 ZNF677 ZNF696 ZNF701 ZNF704 ZNF738 ZNF768 ZNF814 ZNG1B ZPR1

Column: 41598_2020_57723_MOESM3_ESM.xls-venn_subsets-GSE23911_RPTEC_GSE74450_fetalkidney
Caption: Supplemental Table S5
Genes (29): ANGPT2 CXCL10 DIRAS3 ELOVL4 ESM1 FGF18 GAST GPR37 H1-1 H4C3 IL24 IL33 IL33R LEAP2 LRRC38 LY96 MAP6D1 MARCHF3 MMP1 NOS1AP PAPPA PI3 PLA2G7 PRSS3 RPS4Y1 SELE SERPINB2 SPESP1 TNFSF15

Column: 41598_2020_57723_MOESM3_ESM.xls-venn_subsets-GSE23911_RPTEC_GSE74450_fetalkidney_UdRPC
Caption: Supplemental Table S5
Genes (41): ABL2 AGXT CCL22 CD70 CLIP4 CPM CSF3 CXCL5 EDN1 EIF5A2 F2RL3 FBXO32 FICD GPR4 HLA-B HTATIP2 IL23A ITGA2 LAMB3 MARCHF2 MARCHF6 MARCHF7 ME1 MT1A MT1M NKX3-1 NNMT NT5E OSGIN1 RBMS3 RNF5 S100A3 SELENOF SEPTIN10 SEPTIN11 SEPTIN9 SH2D5 SLC7A11 TMEM154 TNFRSF10A ZNF557

Column: 41598_2020_57723_MOESM3_ESM.xls-venn_subsets-GSE23911_RPTEC_GSE74450_fetalkidney_GSE75949_NPC
Caption: Supplemental Table S5
Genes (240): A2M ACOT2 ALDH1A2 ALOX5AP ANGPTL2 ARL5B ASPRV1 ATN1 BEX1 BST2 C14orf132 C1QTNF12 C1orf116 C1orf54 CALM2 CALM3 CAVIN2 CCL2 CCL20 CCL3L3 CCR1 CCR7 CD14 CD52 CD79B CD83 CD93 CDH1 CDH11 CDH5 CGN CHRNA5 CLCN5 CLDN3 CLDN5 CLTRN COL15A1 COL4A3 COX7A1 COXFA4L3 CPVL CST7 CXCL12 CXCL14 CXCR4 CYYR1 DACH1 DCBLD1 DDR2 DEFB1 DKK1 DNER EDNRB EFHD1 EIF5AL1 EMCN EPHA1 ESAM FAM174B FAM43A FAM89A FASTKD4 FCER1G FERMT3 FGL2 FNTB FOXQ1 GADD45G GATA3 GEM GFPT2 GJA4 GMFG GMPPB GNA15 GPC3 H2AJ H3-3B HBA2 HCLS1 HES6 HOXA3 HSD11B2 HSPA6 HSPB6 IL10 IL17D IL1B IL7R IRX1 ISG20 ITGA1 KCNG1 KCNJ8 KCNK5 LAGE3 LAPTM5 LCP1 LMO2 LRRN2 LSAMP LUM MAFB MAP2K3 MEIS2 MGP MGST3 MMP9 MOSMO MSI1 MTHFD1L MTHFD2L MTPN MXD4 MYO9B N4BP2 NACC2 NDUFS8 NES NOP56 NPHS2 NR2F1 NRK NUCLEOLIN OSM PAQR5 PARD6A PARM1 PCDH17 PDCD4 PDE4B PDF PDK4 PDP2 PEX11B PI4K2B PIGC PILRA PLA2G4A PLEK PLIN2 PLVAP PLXDC2 PNRC2 PODXL PODXL2 POLR3C POLR3GL PPM1K PRDM1 PRKRIP1 PTBP1 PTGER4 PTGS2 RAB25 RAB34 RAB3IL1 RAMP2 RARB RASD2 RASIP1 RASSF2 RBM14 RBP1 RBP7 RBPMS2 RCN1 RDH14 REXO1 RFXAP RGS16 RNASE1 RND1 RNF166 RPIA RPL26 RPS13 RPS26 RSPO3 S100A8 S100A9 SASH3 SCIN SEMA3A SEMA5A SERF2 SFRP1 SH3RF3 SHC2 SLA SLC16A9 SLC2A3 SLC35B2 SLIT2 SNAP47 SNRPN SOCS2 SOD2 SOSTDC1 SOX7 SOX8 SPSB1 SRGN ST14 STRN STX11 TAF13 TAX1BP3 TBX2 TCEAL2 TCP1 TENT5C TFCP2L1 THY1 TIMP3 TINAG TM4SF18 TMEM11 TMEM156 TMEM176B TMEM200A TOMM7 TUG1 TWIST1 TXNIP UBXN6 UCK2 UMOD VMO1 VOPP1 WDR33 XKR8 ZNF14 ZNF165 ZNF26 ZNF486 ZNF516 ZNF644 ZNF718 ZXDB

Column: 41598_2020_57723_MOESM3_ESM.xls-venn_subsets-UdRPC
Caption: Supplemental Table S5
Genes (994): A1BG ABCA10 ABCB4 ACAN ACKR1 ACSM1 ACTA1 ACTR3C ACTRT2 ADAD2 ADAM12 ADARB2 ADIPOQ ADRA1A AFG1L AGAP2 AGBL1 AGBL4 AGER AHNAK2 AHRR AIPL1 AJM1 AK5 ALDH3B1 ALK ALOX15 ALOX15B ALS2CL ALX4 AMBP AMELX AMELY AMER3 AMHR2 AMY1A ANKLE1 ANKRD29 ANKRD55 ANO7 AP3B2 APLF APOBEC3A APOBEC3B APOBEC3D APOBEC3H APOL1 AQP12A ARHGAP22 ARRDC5 ART1 ART3 ARTN ASB10 ASB16 ASB9 ASIC4 ATAD3C ATCAY ATG9B ATP13A5 ATP8A2 AVPR1A B3GAT2 B3GNT4 B4GALNT1 BAALC BAIAP3 BCO1 BCO2 BDNF BEAN1 BEND6 BEST2 BIRC7 BMP8B BNC1 BORA BRSK2 BTBD17 BTN2A2 C14orf180 C16orf90 C18orf54 C1QTNF1 C1QTNF8 C1orf53 C20orf141 C2CD4D C4A C4BPB C8orf44-SGK3 C8orf48 CACNA1A CACNA1C CACNA1G CACNA1I CACNB2 CACNG6 CACNG8 CADM3 CALML3 CALML6 CAMK2N2 CAMKV CAPN13 CAPN15 CAPNS2 CARD14 CARNS1 CASP10 CASTOR2 CATIP CATSPER1 CATSPERQ CCAR2 CCDC116 CCDC13 CCDC144A CCDC163 CCDC166 CCDC177 CCDC180 CCDC186 CCL25 CCL27 CCNP CCT6B CD164L2 CD300LG CDC25C CDH22 CDH23 CDHR1 CDKL3 CDKN2A CEACAM21 CEACAM4 CEACAM6 CELF3 CELSR3 CENPC CENPU CEP126 CEP295 CEP83 CES4A CFAP206 CFAP263 CFAP300 CFAP46 CFAP65 CFAP69 CFAP97 CGB1 CGB7 CHRDL2 CHRFAM7A CHRM4 CHRNB2 CHRND CHST9 CIART CIMAP1D CIMIP2C CIROZ CKMT1A CLDN22 CLEC2L CLEC4E CLEC4F CLTCL1 CLVS1 CMKLR1 CMTM5 CMTR1 CNTNAP3 COA7 COL11A1 COL11A2 COL4A6 COMP CORO7-PAM16 COX6A2 CPLX2 CPS1 CREB3L3 CRIP3 CRIPTO3 CRPPA CRX CRYBB1 CRYBB3 CSMD2 CST2 CST4 CTAG1A CTAG2 CTAGE15 CTCFL CXCR5 CXorf49 CYB561D1 CYP1A1 CYP1A2 CYP2C18 CYP2F1 CYP4F12 CYP4F2 CYP4F8 CYSRT1 DAND5 DCAF4L2 DDAH2 DDHD1 DEFB115 DEFB4A DFFB DGAT2 DIAPH3 DKKL1 DLK2 DLL3 DLX4 DMAC1 DMBT1 DNAAF1 DNAAF19 DNAAF4 DNAH11 DNAH5 DNAJB13 DNAJC6 DNM3 DOC2A DPF1 DPH7 DPPA4 DRC2 DRC5 DUOXA1 DUS2 DYSF EDA2R EDN2 EDRF1 EFCAB12 EFHB EGFL8 EHMT2 ELAVL3 ELFN2 ELSPBP1 ENTPD2 ENTPD8 EOGT EOMES ERMARD ERN2 ESPNL ESR2 ETFBKMT ETV3L ETV7 EVA1C EVPLL EVX1 EXOC3L4 F12 F2 F7 F8 FADS6 FAM135B FAM163B FAM181A FAM186B FAM47E FAM53A FATE1 FBXL8 FBXO16 FBXO24 FCHO1 FCRL5 FCRL6 FCRLA FDXACB1 FFAR1 FGF1 FGF22 FGF4 FGF5 FIMP1 FITM1 FLT3LG FLVCR2 FNDC7 FNDC9 FOXB2 FOXD4 FOXD4L3 FOXE1 FOXL2NB FREY1 FSBP FSHB FUT5 FXYD7 GAGE1 GAGE10 GALNT16 GALR3 GARIN2 GATB GBGT1 GCNT1 GCOM1 GDAP1L1 GDF5 GDF7 GFAP GGN GH1 GHSR GIPR GJA9 GLS2 GOLGA6L10 GOLT1A GPALPP1 GPHB5 GPIHBP1 GPR150 GPR155 GPR157 GPR15LG GPR31 GPR37L1 GPR39 GPR6 GPR61 GPR62 GPR68 GPX6 GRAP2 GRIK3 GRIN3B GRM4 GSTA3 GUCA1A GUCY2D H1-7 H2BC15 H3-4 H3C1 H4C1 HAMP HAP1 HES7 HFE HGH1 HHAT HIPK4 HLF HMX1 HOXA1 HOXB13 HOXC13 HPCA HR HRCT1 HRH3 HSD17B6 HSF4 HSH2D HSPA4L HSPE1-MOB4 HTR3D HYPK ICAM5 ICE1 ICE2 IDNK IFI44L IFT22 IGFALS IGFL2 IGH IGK IGSF1 IGSF22 IHH IHO1 IL12RB1 IL12RB2 IL15 IL15RA IL17F IL17RE IL17REL IL1R2 IL22RA1 IL31RA IL40 INA INAFM1 INHA INKA2 INS IQCF5 IRAG1 IRAK4 IRGC ISLR2 ISM2 ITGA11 ITGB4 ITIH4 IZUMO1 JADE3 JPH2 JSRP1 KANSL1 KBTBD3 KCNA7 KCNE1 KCNG2 KCNH1 KCNIP2 KCNJ9 KCNK16 KCNK4 KCNMA1 KCNN4 KCNT1 KCTD14 KCTD4 KDM4D KDM7A KICS2 KIF17 KIF5A KIF9 KIR2DL1 KIR2DL2 KIR2DS4 KIR3DL2 KIRREL3 KIZ KLHDC7B KLHL31 KLHL38 KLK2 KLK3 KLK4 KLK5 KLK7 KLK8 KLK9 KLRG2 KPNA7 KRT14 KRT222 KRT32 KRT33A KRT4 KRT40 KRT6C KRT81 KRT83 KRT84 KRTAP10-1 KRTAP10-10 KRTAP10-11 KRTAP10-12 KRTAP10-3 KRTAP10-4 KRTAP10-5 KRTAP10-8 KRTAP10-9 KRTAP12-1 KRTAP12-2 KRTAP12-3 KRTAP12-4 KRTAP17-1 KRTAP19-3 KRTAP23-1 KRTAP3-1 KRTAP5-1 KRTAP5-11 KRTAP5-2 KRTAP5-5 KRTAP5-7 KRTAP6-1 KRTAP6-2 KRTAP8-1 KRTAP9-3 KRTDAP LAMB4 LCE1A LCE1D LCE1E LCE1F LCE2B LCE3A LCE3B LCE3D LCN10 LCN15 LDLRAD1 LENEP LGALS13 LGALS9B LGI4 LHB LHX5 LILRA2 LMLN LMX1A LOC441239 LOC730098 LPA LPAR5 LRRC15 LRRC20 LRRC26 LRRC34 LRRC37A LRRC75B LTK LY6D LY6G6C LY9 LYNX1 MACROD2 MAJIN MAP1LC3C MAP3K7CL MAP3K9 MAPK8IP2 MAS1L MATN3 MATN4 MC2R MCHR1 MCTP1 MDGA1 MEI1 MELK MEPE MESP2 MFSD2B MGAT5B MIA MICB MIEF2 MIOX MIP MIPOL1 MLC1 MLIP MLPH MMP17 MMP24 MMP28 MOBP MOGAT2 MOGAT3 MPPED1 MRAP MRGPRD MRGPRE MROH5 MSH5 MST1R MSX2 MT-ATP6 MT-CO3 MT-ND1 MT1B MT3 MTARC1 MTCL1 MTERF2 MUC21 MYADML2 MYBL1 MYBPC3 MYBPH MYCL MYEOV MYLK3 NAGS NANOS2 NAT1 NAT16 NATD1 NAV3 NCCRP1 NCMAP NCR1 NEGR1 NEU2 NEU4 NEURL1 NGEF NHLH1 NIFK NINJ2 NKX1-2 NKX2-1 NKX2-5 NLGN3 NLRP2 NMUR1 NODAL NOL4L NOS1 NOS2 NPAS3 NPBWR1 NPM2 NRCAM NT5C1B-RDH14 NTNG2 NUDT13 NUDT7 NUTM2F NXNL2 NXPE3 OASL OBP2B ODAD1 ODF4 OOEP OR10G7 OR1N1 OR2A14 OR2F2 OR2T2 OR2T29 OR2T3 OR2T4 OR3A3 OR4N2 OR4X1 OR51D1 OR52B2 OR52R1 OR5H1 OSBPL6 OSCAR OTOP2 P2RX6 P2RY6 P4HA3 PABPC1L2A PADI1 PAK3 PAK6 PALMD PANX2 PAQR6 PAQR9 PAX3 PAX5 PCDHA13 PCDHA4 PCDHGA1 PCDHGA8 PEAK3 PF4V1 PGBD4 PGC PHKA1 PHKG1 PIDD1 PIGZ PITX3 PIWIL4 PKD1L1 PKD2L2 PKLR PKP1 PLAAT5 PLD1 PLEKHG6 PLGLB2 PLIN4 PLPPR4 PLXNB3 PMEL PNPLA5 PODN PODNL1 POMGNT2 PORCN POTEE POTEG POU2F2 POU4F1 PPARGC1B PPM1J PRAMEF1 PRB2 PRCD PRDM10 PRDM15 PRELP PRKCG PRLH PRLHR PRMT9 PROZ PRPH PRR29 PRR30 PRR35 PRR4 PRRC2A PRSS1 PRSS57 PRUNE2 PSG1 PSG7 PSMB9 PSORS1C1 PTCD2 PTCRA PTER PTGDR2 PTGS1 PTH2 PTPRH PTPRN RAB19 RAB26 RAB30 RAB34 RAB42 RAB9B RASAL1 RD3 RDH12 RELL2 RFESD RGPD3 RGPD4 RGS20 RHBG RIC1 RIMBP3 RLN2 RNASE13 RNF182 RNF223 RNF32 RNF39 ROPN1B RSPH10B RSPH9 RSRP1 RTL1 RTP1 RXFP3 SAA1 SACK1A SACK1C SAG SAMD12 SAMD13 SAMD9 SAMD9L SAXO5 SCAND3 SCN1B SCX SDCBP2 SEBOX SEC14L2 SEC14L3 SEC14L4 SEC14L5 SEMA4F SEPTIN8 SERINC4 SERPINB3 SERPIND1 SERTAD4 SEZ6L SFTPA1 SFTPB SFTPC SGCA SGCZ SGIP1 SH2D6 SHC3 SHISA7 SHISAL2A SHOX SIGLEC1 SIGLEC8 SLAMF8 SLC13A5 SLC16A11 SLC16A7 SLC16A8 SLC18A3 SLC1A7 SLC22A15 SLC22A7 SLC24A5 SLC25A45 SLC25A47 SLC25A53 SLC2A14 SLC34A3 SLC35G1 SLC4A11 SLC5A10 SLC6A17 SLC6A18 SLC6A3 SLC8A2 SLCO5A1 SLN SLURP1 SNX32 SOX10 SOX2 SP140 SP8 SP9 SPACA4 SPACDR SPATA31D1 SPATA31D3 SPATA31H1 SPATA33 SPDEF SPDYE2B SPIDR SPIN2A SPINK13 SPMIP9 SPRR4 SPTBN4 SPTSSB SPX SRPK3 SSC5D SSTR3 SSTR4 SSX7 ST7L STAC STAG3 STEAP2 STIL STK26 STRC SYBU SYCE3 SYNC SYNM SYNPO2 SYP SYT12 SYT2 TAP2 TAS1R1 TAS1R3 TBATA TBC1D26 TBC1D31 TBX1 TBX19 TBX6 TCAF2 TCEAL6 TCF19 TCP10L TEX36 TF TGM1 TGM5 TH THPO THRB TIGAR TLCD3B TLX1 TM6SF2 TMC3 TMEM114 TMEM144 TMEM150B TMEM151A TMEM196 TMEM229B TMEM278 TMEM52 TMEM63C TMEM82 TMEM89 TMEM92 TMIGD2 TMPRSS5 TMPRSS6 TMPRSS9 TNFRSF13B TNIK TNK1 TNNT1 TOX2 TP73 TPSAB1 TPSG1 TRDMT1 TREML1 TREML2 TREX2 TRIM15 TRIM34 TRIM36 TRIM50 TRIM55 TRIM63 TRIM7 TRMT10A TRPM2 TSGA10 TSPO2 TTC21A TTC39A TTC39B TTLL7 TUBA3C TUBA3E UGT1A1 UPK3A UQCC2 UQCC3 USP45 USP6 UTF1 VCPKMT VCX2 VGLL2 VSIG1 VSTM5 VSX1 VWA5B2 VWCE WDR31 WFDC12 WNT10A WNT10B WNT3 WNT3A WNT6 XDH XIRP1 XKR4 YIPF7 ZBED2 ZBED8 ZC2HC1C ZC3H12D ZCWPW1 ZDHHC15 ZFAT ZFHX4 ZFR2 ZFYVE28 ZNF112 ZNF169 ZNF180 ZNF2 ZNF20 ZNF280B ZNF285 ZNF311 ZNF382 ZNF396 ZNF419 ZNF43 ZNF573 ZNF611 ZNF805 ZPR1 ZRANB3

Column: 41598_2020_57723_MOESM1_ESM.docx-2-Genes_Name
Caption: to 61 years, and of mixed ethnicity (3 Africans and 7 Caucasians) (Supplemental Table **S1**)  Supplementary Methods, Figures, and Tables
Genes (5): BMP7 POU5F1 PROM1 RPL37A SIX2

Column: 41598_2020_57723_MOESM2_ESM.xls-subsets-hREPCs
Caption: Supplemental Table S4
Genes (411): ABCA10 ABCA12 ACOT4 ACY3 ADAMTSL3 ADPRH AJAP1 AKAP19 ALAS2 ALDH1A2 ALG10 ALKAL2 ALOX5 ANKEF1 ANKRD13B ANKRD2 ANO9 ANOS1 ANXA9 APLN AQP1 AQP10 ARAP3 ARFGEF3 ARHGEF39 ARRB1 ARSI ATAD5 ATL1 AUNIP AVPR2 BANK1 BARX2 BCAT1 BCL2L15 BHMT BHMT2 BSND BSPRY BST1 C15orf62 C1orf54 CA3 CA9 CAPN14 CAPNS2 CASP14 CBLC CCDC138 CCDC154 CCDC88B CCK CCL20 CCNA1 CCNE2 CD274 CDH1 CDHR1 CDK5R1 CENPV CEP57L1 CEP72 CFTR CGN CHRM4 CLDN3 CLDN6 CLIC3 CLIC5 CLIC6 CNGA1 CNIH2 CNKSR1 COCH COL13A1 COL4A3 COL9A3 CORO2A CPA6 CPXM1 CRPPA CRYBG2 CXCL3 CXCR4 CYB5R2 CYP2E1 CYP4F11 CYRIA DAPP1 DCAF12L1 DCAF15 DCAF4L2 DCBLD1 DDIAS DEPDC7 DIRAS2 DOHH DOK5 DUSP7 E2F1 EDAR EDNRA EIF1AY ELMO3 EPGN EPHA1 EPHX3 EPPK1 ERCC6L EREG ERICH5 ERP27 ERVMER34-1 ESR1 ESRP1 EVPL EXPH5 F5 FABP3 FAM107A FAM110C FAM169A FAM181B FAM81A FANCM FBXL16 FGF18 FGFBP1 FGFR2 FHDC1 FIRRM FLI1 FOLR3 FOXA1 FRMD5 FXYD3 GABPB2 GABRE GABRP GAL GALNT18 GALNT5 GATA2 GCGR GCH1 GDA GEM GJB3 GJB4 GK GLI4 GPAT2 GPR143 GRHL1 GRHL3 GRIP1 GSG1 GSTT1 GYG2 HHIPL1 HLA-DRB1 HRK HROB HTR3E IDO1 IFNLR1 IGFBP1 IL13RA2 IL17REL IL1A IL1B IL1R2 IL1RN IL33 IL33R INHBB IQGAP3 IRF8 ITGBL1 ITPRIPL1 JPH1 KCNE3 KCNE5 KCNJ12 KCNK5 KDF1 KDM5D KICS2 KIF15 KIF26B KLC4 KLK10 KLK5 KLK7 KMT2D KREMEN2 KRT23 KRT34 KRTAP2-3 KRTAP6-2 KRTCAP3 KYNU LAYN LCN2 LEMD1 LETM2 LIN9 LMNB1 LRIG2 LRRN1 LY6K LY75 LYL1 LYPD6 MACC1 MAGIX MAMSTR MARCHF4 MAS1L MFSD2A MMP1 MMP10 MNX1 MRGPRF MTFR2 MTSS2 MTUS1 MUC16 MYO3B MYO9B N4BP3 NBEA NBPF3 NCMAP NEBL NECTIN4 NEFM NES NIPAL1 NLGN4X NLGN4Y NPM2 NPNT NR1H4 NRGN NRN1 NTM NUPR2 NYX OLFML2B ORC1 OTULINL OXTR P2RX5 P2RY2 PADI1 PALD1 PALM3 PARVB PCDH1 PCDHGA11 PDE9A PEG3 PGM5 PI3 PIP PITX1 PKD2L1 PKHD1 PKP2 PKP3 PLCG2 PLEKHA8 PLPP7 PLPPR3 PODXL2 POLR3G PPFIA4 PPP1R36 PREX2 PRR15 PRR15L PRSS16 PRSS36 PRTG PSD4 PSG5 PSG6 PTAFR PTGDS PTH1R PTPRB RAB25 RAD54L RAPGEF5 RARRES1 RASL11B RBP7 RCAN3 REP15 RFXAP RIMKLA RIPK3 RND1 RNF183 ROR2 RSAD2 RSKR RTN4R RXFP1 S100A14 SAA2 SAA2-SAA4 SACK1B SALL3 SAMD9 SCN2A SELL SERPINB7 SFRP1 SFTA2 SH2D3A SHC4 SHROOM2 SLC15A2 SLC16A10 SLC18A2 SLC27A2 SLC2A9 SLC35F3 SLC35G1 SLC44A4 SLC49A3 SLC6A14 SLC7A7 SLC9A7 SLFN11 SLFN13 SNX20 SOWAHB SOX17 SPC25 SPEG SPNS3 SPRR2A SRGN SRPX2 ST6GALNAC2 ST8SIA2 STAC STBD1 STEAP4 STEEP1 STIMATE STPG1 SYK TAC1 TAGLN3 TAL1 TBX2 TCF7 TCN1 TDRKH TENT5B TFAP2A THBS2 TIMP3 TM4SF4 TM6SF1 TMEM125 TMEM171 TMEM200A TMEM40 TMEM45B TMEM74B TMPRSS11E TMPRSS3 TMPRSS5 TMTC2 TNFRSF11A TNFSF15 TRAIP TRPM8 TRPV4 TSPAN2 TXK UGT2A3 ULBP3 UNC5A USP9Y UTY VEPH1 VGLL1 VGLL3 VILL VNN1 VSIG1 VTCN1 WNK4 WNT3 XYLB ZBED2 ZBTB26 ZBTB9 ZDHHC23 ZFY ZNF165 ZNF367 ZNF543 ZNF546 ZNF774

Column: 41598_2020_57723_MOESM2_ESM.xls-subsets-UM51
Caption: Supplemental Table S4
Genes (514): A1CF AADAT ABCC6 ABO ACACB ACSM1 ACSM2A ACSM5 ACTRT3 ADAMTS12 ADAMTS6 ADAT2 ADCY2 ADGRL3 ADORA2A ADRA2B AGAP9 AK9 ALDH1L1 ALPK1 AMBP ANK1 ANKMY1 ANKRD66 ANO4 APOA5 AQP4 ARHGAP20 ARHGAP25 ARHGAP9 ARL9 ASAH2 ATP6V1G2 ATRNL1 AXIN2 AZGP1 B3GAT1 B3GAT2 BBOX1 BCO2 BEX1 BFSP1 C11orf96 C16orf54 C17orf107 C1QTNF3 C1QTNF8 C1orf21 C2CD4A C2CD4C C2orf72 C3orf18 C4A C8orf48 C9orf50 CACNA1G CACNA1H CADPS2 CALB2 CALML4 CAPS2 CARMIL2 CASQ2 CCDC13 CCDC17 CCDC78 CCL3L1 CCT6B CD200 CD300LF CDKL1 CDO1 CDON CEP162 CEP97 CFAP107 CFAP144 CFAP221 CFAP65 CFAP69 CFAP70 CFAP90 CHAT CHGB CHRFAM7A CHSY3 CIMAP3 CKM CLDN2 CLEC18A CLEC2D CNNM2 CNTFR COL23A1 COL5A1 COL5A3 COL9A1 CPNE9 CPT1C CRABP1 CRACD CRISPLD1 CSF2RB CSN2 CST1 CTSF CXCL14 CXXC4 CYYR1 DACT1 DACT2 DAGLA DAPK2 DCHS1 DCLK2 DDR2 DDX43 DEFB115 DGKB DHFR2 DIPK1C DISC1 DKKL1 DMRTA1 DNAH7 DNAI1 DNAJC12 DNAJC28 DNASE1L2 DRC2 DRC5 DRC9 DUSP9 EEPD1 EFHC2 ELOVL3 ELOVL4 EMB EMILIN3 ENAM EPCIP EPHA5 EPHA7 EPHA8 ERICH3 ERV3-1 ETFBKMT ETV2 FAM131C FAM135B FAM20A FAM89A FAT4 FAXDC2 FBXL13 FBXO15 FGF13 FGF14 FGFR3 FGL1 FIGN FNDC1 FOXA3 FOXC2 FOXE3 FOXL2 FOXP2 FRAT1 FREY1 FUT9 FZD9 GAL3ST3 GALNT15 GALNT16 GAS1 GBA3 GCKR GFPT2 GHR GIMAP2 GNG2 GNG7 GPA33 GPM6A GPR132 GPR137C GPR155 GPR162 GPR31 GPR37 GPR62 GPRASP1 GRIK2 H1-4 H2AJ H2BC15 HAPLN2 HEPH HES5 HHATL HHIP HNF4A HOXC11 HPSE HSD17B2 HSF2BP HSPA1L HTR5A HUS1B IGF2BP1 IGSF1 IKZF4 IL16 INSYN2A IQCC IQSEC2 ISM1 ITGA1 ITGA11 ITGA2B JAM2 JHY KALRN KATNAL2 KCNAB3 KCNJ9 KCNK7 KCNT2 KCTD15 KCTD16 KDM8 KDR KIAA1549L KIF17 KIF7 KIR2DL1 KLHDC1 KLHDC7B KLHL38 KLLN KLRD1 KLRF1 KMO KNDC1 KRT14 KRTAP10-4 KRTAP3-2 L3MBTL1 LAT LEFTY1 LGALS13 LIN7A LIPC LMBRD2 LMX1A LOXHD1 LOXL3 LRRC2 LRRC27 LRRC37A3 LRRC4C LRRIQ3 LRRK2 LRRN2 LSAMP LTBP1 MAB21L4 MAFB MAGI2 MAP1A MAP7D2 MARCHF3 MBD3L5 MCF2 MESP2 MGARP MIA2 MICU3 MMP19 MRAP MSMP MTHFD2L MUC5B MUCL1 N4BP2 N4BP2L1 NAALADL1 NAF1 NAP1L2 NAP1L3 NPFFR2 NPIPB6 NPR1 NPY1R NPY5R NR0B2 NRG3 NRN1L NSG2 NUDT11 ODF2L OLFM1 OR10Q1 OVGP1 PABPC5 PACRG PAIP2B PARD3B PCDHB3 PCDHGB4 PCK1 PDE1B PDE5A PDLIM3 PHACTR1 PIWIL2 PJVK PKDCC PKNOX2 PKP1 PLA1A PLA2G4C PLAAT5 PLB1 PLCB1 PLCD4 PLSCR4 PLXDC2 PLXNC1 PMS2 PNMA6A PNMA8B POM121C POPDC1 POU4F1 PPFIA3 PPIL6 PPP2R3C PPP4R4 PROKR1 PROX1 PRSS27 PRSS35 PRSS53 PTCHD4 PTGFR PTN PURG PWWP3B RAB26 RAB30 RAB3IL1 RAD9A RAP1GAP RASAL3 RASGRP4 RASL12 RBBP8NL RBFOX1 RBP4 RCN3 RDH12 RFLNA RHOJ RHOU RIPOR3 RLN2 RNF175 RNF212 RNF32 RSPH14 RSPH9 RUBCNL RUNDC3B RYR3 SAXO5 SCN5A SCN9A SCTR SCX SEMA3D SERINC4 SERPINF2 SESN3 SFMBT1 SFRP2 SHISAL2A SHLD1 SIRT4 SKIDA1 SLAMF8 SLC12A1 SLC22A10 SLC22A11 SLC22A3 SLC23A3 SLC25A53 SLC38A11 SLC40A1 SLC44A5 SLC60A1 SLC6A3 SLITRK1 SLITRK2 SLITRK5 SMAD9 SNAI1 SNCAIP SNX22 SOBP SORCS3 SOX11 SOX2 SPATA31H1 SPATA4 SPEM1 SPRR2F SPTB STK33 STON1 SUCNR1 SULF1 SWT1 SYCP2 SYNDIG1 TBC1D32 TBX18 TCP10L TDRD6 TEC TENM3 TET1 THAP9 TIGD1 TIGD7 TLR1 TLR4 TLR5 TLX1 TM6SF2 TMEM108 TMEM196 TMEM233 TMEM235 TMEM35A TMEM79 TMEM88 TNFSF13B TOGARAM2 TP53I11 TP53TG3 TRAF1 TRIM69 TSHZ2 TSHZ3 TSTD2 TYR UPK1A UPK3A UPK3B USP20 VASH1 VAT1L VIPR2 WDPCP WDR97 WFDC1 WNK3 XKR6 XRCC3 ZAR1L ZBBX ZBTB16 ZC2HC1C ZCCHC18 ZDHHC1 ZDHHC15 ZFAND4 ZFP37 ZMYM5 ZMYND12 ZNF141 ZNF230 ZNF235 ZNF34 ZNF345 ZNF354B ZNF420 ZNF432 ZNF439 ZNF461 ZNF469 ZNF471 ZNF487 ZNF493 ZNF497 ZNF527 ZNF528 ZNF570 ZNF577 ZNF594 ZNF599 ZNF607 ZNF619 ZNF624 ZNF630 ZNF718 ZNF785 ZNF790 ZNF844 ZNF879 ZSCAN31 ZSWIM1 ZSWIM3
